Source: Rummagene, which extracts columns of genes from supplementary tables. Genes are given as human symbols even where the study used another organism, and not in the table's order.

Genes (31): GRAMD1B, LSP1, PLCG2, PBX1, POR, RBFOX1, CMIP, XYLT1, VAV2, GSE1, DLC1, PDE10A, HSPD1, PLD5, LDLR, FDX1, FARP1, SH3BP5, MAPK4, WHR1, EPB41L1, CYP11B1, CYP11A1, PAPSS2, TNS1, FRMD5, SCARB1, EML6, FBN2, CYP17A1, MTSS1
Column: 41467_2025_63912_MOESM4_ESM.xlsx-Supplementary_Data_7-GM3_ZF2

Genes (25): MAP3K5, SLC16A9, TSHZ2, RDX, CYP17A1, LDLRAD4, PSD3, PRKCA, PLCL1, FDX1, TSPAN12, ADGRL2, REPS2, NCAM1, GRK5, NEK7, NXPH1, KLHL4, ABCC3, PDGFD, ITGA1, PRLR, ADGRV1, SNTB1, CCBE1
Column: 41467_2025_63912_MOESM4_ESM.xlsx-Supplementary_Data_7-GM4_ZR

Genes (40): ESYT2, PLCL1, ALG13, CHD1, CASP9, TAFA4, PRCP, GALC, FOXK2, CTH, PHLDB2, NR4A3, WDR45B, TMEM120B, JMY, ABTB2, NDEL1, TIPARP, PGAP1, SEMA6A, PRMT9, SH3BP5, USP37, CMSS1, BACH2, ZNF141, CLCN3, ATP1B3, AXL, RANBP2, PAPSS2, ELL2, VPS37B, NAMPT, CYP11A1, ZNF571, KLHL29, CLASP2, ZNF331, ST3GAL6
Column: 41467_2025_63912_MOESM4_ESM.xlsx-Supplementary_Data_7-GM5_ECM

Genes (45): RPL10, RPL29, RPS27, RPS12, RPS14, MT2A, RPL36, RPLP0, GAPDH, RPS23, OOEP, TPT1, FTH1, RPL37A, RPS8, RPS15, RPL32, RPL41, CYP17A1, RPL28, RPL18, RPS21, RPLP1, RPL30, TMSB4X, RPS19, RPS24, RPL35, RPL13, RPL15, RPL34, RPL8, RPS6, RPL37, HSP90AB1, EEF1A1, RPL6, RPS5, RPS18, RPL38, RPS27A, RPL13A, APOE, RPL35A, RPS13
Column: 41467_2025_63912_MOESM4_ESM.xlsx-Supplementary_Data_7-GM6_Translation

Genes (38): CIT, TOP2A, NCAPG, ASF1B, DTL, WDR62, DIAPH3, CENPI, TACC3, ASPM, ANLN, HELLS, CENPK, BRCA2, BRIP1, KNL1, KIF18B, DEPDC1B, MND1, TPX2, CENPE, FANCI, FANCA, MELK, CENPF, CDC25C, CENPP, APOLD1, NEIL3, FAM111B, MMS22L, KIF15, GTSE1, ATAD2, EZH2, KIF4A, POLQ, MKI67
Column: 41467_2025_63912_MOESM4_ESM.xlsx-Supplementary_Data_7-GM7_Mitosis

Genes (35): LRMDA, ENO2, PCSK6, PFKP, MTCP1, NAV2, ACTN4, GRB10, PAM, NDRG1, GYS1, KCNMA1, GBE1, PLOD2, CREB5, PRKCA, RNF103-CHMP3, PPFIA4, HK2, INSR, FRMD5, SLC2A1, SLIT3, PRELID2, GPI, ITGA5, BNIP3, AGAP1, SERPINE1, PFKFB4, VEGFA, LARGE1, ERO1A, PGK1, SH3BP5
Column: 41467_2025_63912_MOESM4_ESM.xlsx-Supplementary_Data_7-GM8_Hypoxia

Genes (767): COL18A1, RGS5, NAV1, MFHAS1, DHRS3, CDK17, LTBP1, ADAMTS16, ADIPOQ, DGAT2, ADAM33, ARHGAP6, RCAN2, MGP, HIVEP3, CCDC141, EPB41L3, DNM1, TTLL7, TENM4, SMOC1, ITGA7, SYNDIG1, TMOD3, AGBL4, TOX, NGF, DPYSL3, OSBPL8, COL4A1, DST, IMPA2, GALNT14, ZFP36L1, GPRC5A, AQP7, FAXDC2, SHISA6, TENM3, PLIN4, FRMD3, TIMP3, F3, IL1RAPL1, LRP1B, TBC1D1, CADM1, ARHGAP42, CFAP251, FAM135B, PCNX2, APBB1IP, FRMD4A, CRISPLD2, ABI3BP, ITGA6, HMOX2, ZBTB46, INSR, STXBP6, P4HA1, BPHL, MTHFD1L, PRPS2, EFEMP1, PTGIS, BMPR1B, SYT1, GRIK3, FBXO16, FAT1, POSTN, SMAD3, HEYL, NEK6, CACNA1C, ACSM3, RSPO3, LXN, SSH1, SAMD3, PRRX1, SMTN, ARHGAP10, KCNB2, FXYD3, THSD4, ADAMTS3, ATP1A2, COQ8A, COL5A3, PLCXD3, KLHL29, PTGER3, SQLE, FMNL2, RNF125, ITGB4, SORCS3, COL4A3, NFIB, SLC14A1, SORT1, EFNA5, SPON2, ACKR3, COL8A1, TGM2, ZNF536, TNXB, PTH2R, SNX31, FYN, NR4A1, PCDH7, PTPRZ1, PIAS1, LIPE, PCDH9, PLXNA2, MN1, GHR, LDLR, CNN2, CNTFR, PNPLA2, LSP1, LIMS2, AVPI1, TAFA2, ZNF385B, ANGPTL4, PDGFD, CYSLTR2, PODN, ZNF385D, CHL1, GPAT3, NRG1, CHN1, PRUNE2, MEGF10, PRKCA, SEMA5A, STK26, EEIG2, NRXN1, PDP2, MPP7, GFOD1, NTM, SLC4A4, ACTG2, FOSL1, SLC9A9, ADAMTSL1, CNKSR3, EYA4, AFDN, PLAAT5, WDR86, SORCS1, COL6A3, RUNX1T1, DLG2, RASGEF1C, UNC13A, IGFN1, NPNT, PDGFB, ADGRA2, SH2D3C, DCLK1, PDLIM3, GRIA1, NOTCH3, PTPRJ, PWWP3B, CTTNBP2, HEBP2, EVI5, RFX2, PAPLN, CD34, PTPRG, CLIC4, PDZRN4, FHDC1, VIT, MSMO1, FN1, GALNT15, SHMT1, TFPI, DPY19L2, PTCHD4, ARAP2, AFAP1L1, SERPINE2, FARP1, ST6GALNAC2, RYR2, ADRA1A, CACNB2, CCDC102B, PCOLCE2, PCDH15, AP1S2, VCL, CELF2, SH3BP4, ADAMTS5, SLC19A3, ITIH5, CCDC68, TRERF1, THSD7B, ANO1, ERBB4, SPON1, SNCAIP, CD9, RETSAT, KLF5, TTC39C, KCNN3, ANO4, NR4A3, FABP4, SPARCL1, ELMO1, ANKRD33B, MYO1B, TSPAN11, SMAD7, ADAM23, TACC2, PAK3, FBLN1, TENM2, PRDM16, PCDH17, NCKAP5, LZTS1, EBF1, AASS, CSDC2, FOXP2, ACADL, TRARG1, BNC2, HIF3A, NOX4, FREM1, COL21A1, RASSF2, SLIT2, ACSBG1, ARHGAP29, OR7C1, CACNA1D, AEBP2, SLC38A11, HGF, PID1, SEMA3B, HS6ST2, RIPOR3, CHST9, NTRK2, SORBS2, PLIN1, WFDC1, SCUBE1, EPB41L4B, TRPC6, THRB, SLC7A10, ABCA10, DES, SRCIN1, BMPER, GREB1, ANKS1A, TBX2, PRIMA1, HTRA3, NKAIN3, UST, ADAMTS9, TGFBR3, TRIM9, CDON, COL25A1, PDE3A, FLNB, TMEM71, CCDC3, ARHGEF28, PTCH2, CPM, SH3PXD2B, RGS6, KIAA1210, KCND2, CREB5, ALPK3, PIP5K1B, FOXO3, PTPRS, STK39, KCNMA1, ASS1, INSC, APOD, TMEM178B, ADGRL3, PLCB4, SLC6A1, APOL6, LGI4, IL1R1, NALF1, LPL, SOX10, MPRIP, RETREG1, PARD3B, BTC, ARMC9, KIAA1217, FST, COL6A1, FLRT2, PTPRE, PITPNC1, RBPMS, IGFBP6, DACH1, IRF4, NRXN3, KCNAB1, EEF2K, ZBTB16, EYA2, AKAP6, GUCY1B1, HMGCS1, RAPGEF2, FBXO32, CNTNAP3, CDH11, NFATC2, AOX1, CCDC80, MFAP5, MARCHF10, SLC27A2, DOK5, KAZN, JPH2, OVCH1, ERCC1, ENO1, BMP3, TNIK, NTRK3, MYOCD, MAMLD1, PPM1L, STX11, GRK5, COL4A6, PTPRF, SLC41A2, FBN1, COL28A1, BOC, FREM2, ELN, CTNND2, ABLIM1, CD36, KIRREL3, EYA1, SH3RF1, L3MBTL4, LRIG1, SLC2A1, EGR1, SBSPON, PLA2G4A, FRY, ST3GAL6, ALK, F2R, FOSL2, LMOD1, CAP2, GUCY1A1, NRG3, DPF3, TMEM132C, MME, AFF3, ERBB3, FGF10, MTUS1, CTNNA3, SCTR, STOX2, SULF1, GUCY1A2, PRSS23, COL4A4, FBLN5, MOGAT1, CFD, ELL2, ST6GALNAC5, PDE3B, ABHD5, HIP1, SDK1, HHIP, CYP27C1, GJC1, PLA2G5, FGD5, P2RY14, CCN5, MYOM1, S1PR3, RBFOX1, EBF2, NKD1, RAI14, BICC1, GFPT2, PXDNL, MICALL2, CSRP1, SLCO3A1, C12orf75, COL5A1, PDE1C, RHOBTB2, PDZD2, ITGA11, ANGPT4, CIDEA, COBL, NWD2, CDH23, CLIC5, NEGR1, PDGFRB, P2RX1, SORCS2, GINS3, TRABD2B, STARD9, MOCS1, RGL3, MFSD2A, SUSD5, ITGA8, CAMK2G, FLVCR2, ATP10A, C3, ABCD2, PKP2, ITGA10, PPARG, PCK1, MGAT4C, KCNK5, SAMD12, BCAM, PMEPA1, EDNRB, PTP4A3, MYH11, SGCD, MREG, PITPNM3, CALCRL, MMP19, SRL, TNFAIP8, DYNC1I1, ENPEP, FAM13C, ACTN1, NEBL, ADCY1, LOXL2, FMO3, MEGF6, PECR, SCN3A, VCAN, CYP4B1, EDNRA, CLMN, KCNIP2, TMEM200A, AKAP12, CPXM2, FGF7, SCARA5, NAV2, FZD4, TANC1, MYOF, IQCJ-SCHIP1, GPD1, BACH1, PCBP3, PLXDC1, GPAM, INHBB, SPEG, LDB3, ZNF521, PAPPA, ATP8B1, PDK3, MCAM, NOVA1, ZBTB7C, MEF2C, THBS1, TMEM131L, KCNH8, CDH19, CACNA1H, IL7, PTPRK, MYCBP2, CDH13, B4GALT6, SHISA9, COBLL1, HMCN1, MMP17, NLGN4X, ABCA8, PIRT, RNF144A, GRM7, COL12A1, USP53, COL1A1, ITGA9, ATP1B3, AGAP1, TMTC1, GRIK2, CNTNAP2, PAMR1, ISM1, CACNA2D3, EGFLAM, PLP1, ABCC6, TXNRD1, PIK3C2B, PRKAA2, SESTD1, COLEC12, SVIL, FAM78B, PLCE1, ROR2, TPM4, THBS2, LRRC7, SHC4, GFRA2, HDAC9, FMN2, COL6A2, PKM, ABTB2, MKX, LVRN, RNLS, TJP1, ANO3, SYNM, HECW1, PLIN5, PFKFB1, MLXIPL, CDH6, NLGN1, PC, WTIP, DLC1, RGCC, PRXL2A, OSBPL10, CHADL, ADAM22, HTR2B, IL1RAPL2, CNTN4, SASH1, IP6K3, PSMA1, ADGRD1, ARHGAP39, PCED1B, ADIRF, ACVR1C, CLMP, UPP1, GLUL, TPM1, FRAS1, IRAK2, DEPTOR, DACH2, C7, MSI2, ANKRD50, CASQ2, TTN, ANXA3, PHLDB2, SLC38A1, EMILIN2, TAFA5, MYO3A, PALLD, KLHL23, EML1, MYH9, VIM, GLYAT, ABCA9, BHLHE40, TMEM38B, MEDAG, SCN9A, PRKG1, PCSK6, RANBP3L, SYNPR, OCA2, TRPC4, SLCO4A1, PRKAR2B, UAP1, AGPAT2, ADGRG6, GAS7, LRRTM4, CREB3L2, DOCK5, ANXA1, ACACB, TRAK1, DAAM2, ADAMTS4, LONRF1, FGFR1, NIBAN1, EBF3, DTNA, NFASC, CLSTN2, AMPH, SORBS1, CAV1, TAGLN, LSAMP, PRDM6, HEY2, CSPG4, PLAAT3, ZFHX3, RXRA, CADM2, NABP1, ADAMTSL2, SEMA3C, PFKFB3, WSCD2, HIPK2, A2M, ABCC9, NEURL1B, FAP, ACTN4, GPT2, NEDD9, ACSL1, PELI2, PLEKHB1, SERPINE1, PTPN3, CCN1, PLCL1, GRID1, KDR, PPP2R2B, RPS6KA6, SRPX, MTARC1, ITGB5, TSPAN15, SLC35F1, HAND2, PRELID2, NCAM1, GYG2, SOX5, SYT10, BICD1, PRKCH, TNC, REEP1, NHSL1, IGF1, CIT, HACD1, GPRIN3, LGR6, PTPRD, MYO10, PLXNA4, KLB, DGKG, GALNT13, CAMK1D, PHACTR1, MEOX2, KIAA1671, ARHGEF10L, PTH1R, SLC19A2, CIDEC, FAM162B, SEMA5B, ENOX1, ALDH2, SEMA3A, GPC6, SGK2, SGIP1, ITPR3, EPB41, DOCK9, CNTN1, ID1, GRIP2, ARHGEF26, XKR4, RXFP1, NID1, KLF4, ADCY3, GPR20, SAMHD1
Column: 41467_2025_63912_MOESM4_ESM.xlsx-Supplementary_Data_9-gene

Genes (471): MEF2C, VAV3, DNER, DLL4, EXOC6, PLAT, PTCHD4, PIEZO2, PLEKHG1, ST6GAL1, NFKBIZ, GRIN2B, PIK3C2G, PLCB4, TCF4, PTPRJ, PTPN14, ATP9A, HOXD9, RAPGEF2, DGKI, APCDD1, TM4SF1, NRG3, RGN, MAGI1, FOXP2, ADGRG3, MAML2, GRB10, PALMD, GALNT15, PCDH7, GPM6A, HERC1, CACNA1C, SERPINE1, IDO1, SCRN1, NALCN, CCL21, KIAA1217, PDZRN3, CHRDL1, GAS7, IGSF3, ADGRV1, SV2C, WIPI1, ITPR1, ADIPOR2, SRPX2, SLCO2A1, CABP1, ANGPT2, LSAMP, SLC22A23, NOX4, RFTN1, PDCD4, SMAD1, ANGPTL4, SCN9A, SPECC1, AKAP12, ZEB1, ALAS1, ART4, HSPA8, RALYL, TENT5A, MYO5A, ETS1, DNAJA4, SAMD4A, DMTN, PPP1R15A, SOX5, FBLN5, HOXD10, ENTREP1, CPE, IGF1, PREX2, DGKG, STIP1, TRPC6, ZNF521, PLCB1, PIK3C2B, LIFR, NALF1, NPR3, FDX1, ATP2A3, LOX, TACC1, PARD6G, NDNF, TBX1, TPM4, TAMALIN, BACE2, TMTC1, THSD7A, CFH, BAIAP2, CCDC85C, NR5A2, HSPB1, CCDC85A, MBD5, ROBO2, PDZD2, INPP5A, TENM3, TACR1, VEGFC, ADAMTS6, LONRF2, PDE1A, ADAMTS18, PDGFB, FUT8, MAP2, MAST4, CYRIA, PPARG, CD9, HS3ST1, TNFRSF11A, RNF144B, WWP1, POF1B, TBXAS1, LRCOL1, DRC11, ITGA6, MICAL2, PTPN3, DPYSL3, SCIN, ABCA1, CDH13, PLLP, IER2, ADGRL4, ZNF831, CASKIN2, NRP1, SGIP1, MT2A, CYP11A1, SMAD6, TCF12, AFF3, SORBS1, RASIP1, RPS6KA2, SGK1, RASAL2, SLIT2, HIF1A, PRDM16, NFKBID, SEPTIN6, PROX1, PLEKHA7, GATA6, SLC9A9, CYP11B1, ATP1B3, NR4A3, RGL3, LIMS1, ICAM1, ZFP36, SEMA3A, ABLIM2, TGFBR2, ENPP2, HSPD1, RALGAPA2, PAPLN, SNRK, ROBO1, DOCK9, ADAMTS15, STON2, SMYD2, MRTFB, PCDH15, RASGRP3, LTBP4, SEMA3D, SERPINH1, LTBP1, ADAM9, PTGES3, CREB5, SASH1, SLCO4A1, RASA3, PRKAA2, VWF, CGNL1, HSPA1B, NOS1AP, REEP1, NXPH1, HSPE1-MOB4, LRCH1, MAP3K5, MCTP1, FRMD6, CDH2, SLCO2B1, TSPEAR, TMEM108, STAR, SRGAP3, LAMB1, ATF3, KBTBD11, ACSM3, SLC1A1, CNKSR3, MSI2, MTUS2, RASGRF2, TAL1, MYO6, KCTD16, CMKLR1, PLVAP, ARHGAP24, GLIS3, SETBP1, TC2N, SYNJ2, CD74, SCN3B, LRRC32, MPPED2, KCNG2, ZNF385D, MECOM, RANBP17, P2RY8, NDST3, ARK2C, MPP7, PDPN, AKT3, ITPRIP, DNAJA1, POSTN, FOS, SPARCL1, DISC1, SV2B, IGFBP3, EFNA5, PSORS1C1, COL21A1, RYR2, APBB2, ZHX3, MCTP2, CDC42EP4, TNFAIP3, EIF4G3, PHACTR1, IVNS1ABP, NRCAM, TP63, RELN, PLCE1, SLC38A1, TMOD1, ASPH, COTL1, HSPH1, ADGRL2, FOSB, KIAA1549L, WNT5B, KCNQ3, ELOVL7, MAP4K4, PBX1, GJA5, EPHB1, PDE9A, KALRN, CHRM3, LPCAT2, SRGN, RUNX1T1, ST8SIA6, FBLIM1, MAN1C1, CYP26B1, TMEM178B, LAMA3, NPAS2, ELMO1, NTN1, ABI3BP, RGS7BP, HSP90AA1, ERG, HIP1R, NR4A1, CYP8B1, CADPS2, CDKN1A, PDE3A, AFAP1L2, SHROOM1, NCAM2, MYO1B, UBC, GAS6, RABGAP1L, ADGRB3, NFIB, ADAMTSL3, EGR1, TACC2, ANTXR1, ANO2, PPP1R2, DAPK1, DENND2A, CDK14, DOCK5, BMPER, ABTB2, TRIM5, SH3RF1, KCTD8, ADAMTS9, SLC4A7, PCDH17, COBLL1, FAM107A, CEP112, CD36, KCNIP4, KCNIP1, OSBPL3, AUTS2, IGFBP5, MERTK, BTNL9, ARRDC3, PDE4D, DOCK8, NOTCH4, RYR3, CEMIP2, ADAMTS1, COLEC12, RIPOR2, DUSP5, HS6ST1, HSPA1A, BAG3, TSPAN2, TM6SF1, LYPD6B, LDB2, TBC1D5, RBM47, EFEMP1, CCN1, PLPP1, CYYR1, TSC22D1, DACH1, ACKR3, MMRN1, SEMA3G, ADD1, ANXA3, SULT1B1, FBN2, PLPP3, JUN, CACNA2D3, DLGAP2, GTF2I, CNN3, SCN3A, MYOF, TBC1D4, SPP1, BNC2, WWTR1, RXRA, PCSK6, SLC16A9, STXBP6, CATSPERB, INSR, MET, HSD17B2, SRGAP1, KCNJ2, COL13A1, SPRED1, AKAP13, PALM, GRAMD1B, ODF2L, DIPK2B, MYO1C, SIDT1, CTTNBP2NL, CRHBP, PDE1C, NDRG1, TMOD2, FYN, PKHD1L1, B4GALT1, JAG1, MEIS2, PRKX, RTN1, SLC45A4, SOAT1, FLRT2, PGM5, EPHA4, ST6GALNAC3, ERN1, ABLIM1, IL7, JUND, DNAJB1, PTGIS, ARHGAP22, ERO1A, KLHL5, EFNB2, TSPAN11, PCSK5, CAMK1D, EPB41L4A, HSP90AB1, CPXM2, ITIH5, FCN3, BMPR2, EGLN3, AFAP1L1, ARHGAP29, EBF1, RAB11FIP1, ZNF331, EDN1, ELN, PCED1B, ARL15, KLF12, STAB2, HIVEP3, PLEKHG3, CPAMD8
Column: 41467_2025_63912_MOESM4_ESM.xlsx-Supplementary_Data_11-gene

Genes (444): CTBP2, KCNQ5, CDC14A, ANK3, BASP1, HSPD1, L3MBTL4, OXNAD1, NCOR1, CD8B, AFAP1, PRKAR2B, FKBP5, ATXN1, RCAN3, GPR174, CCNJL, GAB1, BCL2, NUGGC, TBXAS1, NCF1, KALRN, SLCO4C1, ACVR2A, ACTB, NR3C2, FAM241A, PAG1, PLCL2, EIF2AK4, ABCC3, MZB1, ZEB2, ANTXR1, CLNK, HLA-A, RASGRF2, ZNF521, THEM4, EPS15, FAAH2, MACROD2, DISC1, B2M, BANK1, STK39, SPATS2, NR4A3, PBX4, PELI2, TOX, INPP4B, CCL3, PDE7A, CFH, PID1, ODF2L, RPS19, EYA2, DENND5B, KLHL29, ATRNL1, PTPN14, ADAM28, SLF1, CDH12, PBX1, KLRC1, ABTB3, PLXNA4, BACH2, PLAC8, AFF1, RUNX1, ZFPM1, KCNN3, ZBTB16, SORBS2, TC2N, CD38, AAK1, BTK, LRBA, PTPRG, ACTG1, PTGDR, XBP1, RAB30, AGAP1, KANK1, IL2RB, QTMAN, PITPNC1, RAB27A, PAPSS2, MGAT4A, FGR, FCRL5, PAPSS1, CX3CR1, CLEC2D, TRAM2, CCL4, YES1, AGPAT4, LINGO2, LEF1, CDK14, LPCAT1, PIK3IP1, NPAS2, NCAM1, DPYD, CAMK4, RUNX2, SYK, ZNF331, C1orf21, FCRL1, EVA1C, CHST15, ADGRL3, PCED1B, THEMIS, RETREG1, SPON2, LDLR, CBFB, ATP8B4, NIBAN3, CLIC5, TXK, ARRB1, NRP1, COL4A1, HAVCR2, PRKCA, TNIP3, FYB1, TTC39C, NIN, CALD1, COBLL1, SIPA1L3, GOLGA8A, ITGAX, MCOLN2, WNT5B, NCK2, APBB1IP, GSAP, ANKRD44, STK17A, SMAD3, P2RX1, PTK2, ARHGAP35, CBFA2T3, SUCLG2, COLQ, ATP8A1, SFMBT2, PAX5, PTPN12, SLIT2, HLA-B, NLRC5, SAMD3, HSH2D, RBMS1, DDR2, RBFOX1, RASA3, CDH2, IGLL5, RBM47, CCSER1, KIAA1217, PRKCH, CD2, MFHAS1, LYN, FMNL2, PYHIN1, BLNK, RPL13A, ELOVL6, PDE3B, MT-ND1, CD8A, MBNL1, RALGPS2, CDC42SE2, GALNT17, BCL11B, GFOD1, GAS7, HSD3B2, FBN2, SLC9A9, CNTN6, SETBP1, C2CD2, CD180, PARD3, TMSB4X, CD84, SEL1L3, ITGAL, ATP1B3, ATF7IP, ITGA9, CTNNAL1, MTSS1, TAB2, ADAMTS10, CD44, PCNX2, MGAT5, ZNF215, RASGRP1, GNG7, PATJ, SLC17A9, MAGI1, GAS6, GHR, CLMB, SSPN, VAV3, CPEB4, TTC28, SSBP3, ADGRG1, HIPK2, CEP78, IL2RA, RESF1, TRABD2A, GATA6, MEI1, ELL2, NCOR2, TSPAN5, LSAMP, TANC1, PTPRC, CD226, SLCO3A1, CYRIA, ANTXR2, GPRIN3, CCND3, CCBE1, FBXL7, EPN2, USP6NL, TNS3, GNG2, INSR, DUSP16, KCNQ1, ARK2C, CASK, LAT2, CARMIL1, GZMA, SH2D1B, LRMDA, DPP4, IL7R, CHST11, UTRN, HID1, ACOXL, FCRL2, LDB2, AOX1, PIM2, CYP11A1, RDX, RRBP1, SLC6A6, SH3BP5, NCALD, TXNIP, SLFN12L, PTPRJ, GRAMD1B, LYST, TESPA1, PRF1, WIPF3, RALYL, PLCB1, DOK3, ZNF516, ARHGAP15, RPL13, NCR1, AGTPBP1, RBPMS, LDLRAD4, BIRC3, EAF2, GRAP2, REPS2, MB21D2, RABGAP1L, MVB12B, BMP6, NELL2, STARD5, PPM1L, JAKMIP1, ROR1, RRAS2, CLMN, MPP7, PSD3, NR6A1, PRKD1, TBC1D9, BLK, PTPN13, SEMA6A, RPL28, IL18R1, PAM, PPP2R2B, CD96, DERL3, PIP5K1B, OSBPL5, SLC15A2, PLXDC2, GNLY, TNS1, AOAH, CHD7, TNFAIP8, SLC16A9, IQGAP2, CD40, ATF7IP2, CLDN14, DOCK9, DLC1, RNF157, LGR4, RIMS2, E2F3, JAZF1, CABLES1, IGF1R, TAFA1, CD247, PIP4K2A, ARHGAP26, MAPK4, RIPOR2, CLPTM1L, RHEX, CD4, BICDL1, SLAMF1, PMEPA1, MDFIC, CREB3L2, DPP10, UBE2E2, NR1H4, TTC38, TARS3, PDGFD, ALAS1, ITGA1, RORA, PDE4D, AFF2, RAP1GAP2, SKAP1, ITGAM, CLIC4, SERINC5, ST6GAL1, PHTF2, ABCA1, EMB, BNC2, CCL5, TFDP2, FDX1, ADGRB3, FN1, ELK3, ARAP2, LRRK1, FLNB, ESR1, PIK3AP1, LCP2, WNK1, POU2AF1, DIPK1A, LCP1, KLRD1, AREG, TRIO, IKZF1, PRSS23, PARP8, PTP4A3, LONRF2, TENT5C, MAPK1, CELF2, NCAM2, PDK1, MT-CO2, RIN3, CBLB, KLRC4-KLRK1, ADAMTS12, THOC3, IL4R, CD40LG, ITGA4, FARP1, ZFHX3, ROBO1, SCARB1, PLCG2, MCTP2, TSHZ2, METRNL, ADAM19, GNAQ, KLHL4, OSBPL10, DGKI, SGK1, KLRF1
Column: 41467_2025_63912_MOESM4_ESM.xlsx-Supplementary_Data_13-gene

Genes (390): CD28, PLCG2, PLCL2, DHRS3, AKNA, C1orf21, NLRC5, RHBDF2, IL2RB, AKT3, PLXNA4, ADD1, RHOH, PDZD4, SOS2, LRMDA, ESYT2, EML4, NCAM1, TTN, HSH2D, RETREG1, GAS7, KLF3, ADAM19, ITPK1, EVA1C, SETBP1, TRIO, THEMIS2, APBA2, EFNA5, FKBP5, BIN2, TNFRSF1B, OXNAD1, RAP1GAP2, GNLY, PDGFD, KLF13, TPST2, ST8SIA6, KLF2, MVB12B, TANK, PIK3AP1, CD84, TYROBP, IL12RB2, CEMIP2, CYBA, ADGRG1, PRSS23, STK38, CNOT6L, GK5, BCR, GZMB, MYO1F, GRAP2, MT-ATP6, IL18RAP, SUPT3H, HIVEP2, PLCB1, TLE1, ZNF516, KLRC4-KLRK1, ARHGAP15, UTY, LINGO2, PARP4, ITGAD, ARRB1, NKG7, MT-ND2, AUTS2, LRBA, INPP4B, MBNL1, RNF125, MCOLN2, CHEK1, NCOR2, RAMP1, NELL2, MT-CO2, B4GALT4, IGF2R, GNG2, SLCO3A1, MGAM, GALNT3, MAPK1, ATXN1, CMKLR1, FGR, KIR2DL1, TFDP2, CARD11, ISG20, THEMIS, FOSL2, LITAF, WIPF3, TGFBR3, ZBTB16, FCER1G, LAT2, ANTXR2, MAP3K8, RIN3, SH2D1B, ITGAX, APBB1IP, CEP78, PRF1, DHCR24, MDFIC, SEC14L1, FYB1, CRBN, PLEK, AOAH, KLRF1, OAS3, IFI44L, RGS3, ZAP70, ATP5F1E, CDYL, MYBL1, GALC, SLF1, VCAN, CLK2, LDLRAD4, RASGRP1, PTPN12, KIR3DL2, CTSW, RRAS2, SYTL3, ITGB2, CSTB, GPATCH8, GSE1, PLAC8, DGKH, CCL4, BNC2, KCNQ5, CEP85L, MLC1, JARID2, KIAA0825, EPDR1, UBR5, JAZF1, CXCR6, DOCK8, MT-ND3, MNAT1, C12orf75, SCIMP, TNIP3, PIK3R5, CX3CR1, ZKSCAN5, LPCAT1, SYNE1, CIMAP2, SLC4A7, RALYL, ADCY7, RBFOX3, KLHDC4, MT-ND1, MT-ND4, AGAP1, SMYD3, PLEKHG3, ZNF568, CA3, LRFN2, KIR3DL1, TSPAN32, PRR5L, MGAT5, CD160, L3MBTL4, MBP, YES1, TTC38, HIPK2, RASSF4, NMI, NCALD, MTSS1, MAFF, ADGRG5, JAKMIP1, CD7, LIPC, MFHAS1, BCL2, DGKD, ITGAM, UBASH3A, ZFPM1, STK17B, SSBP3, SPON2, FRY, KLRC1, CHIC1, SLC44A2, MCTP2, AXIN1, TUFM, SYK, MT-CYB, SLC27A6, PYHIN1, IGSF11, TC2N, AGPAT4, AGTPBP1, SLA, MRPL1, CD44, YPEL1, EIF4G3, FLNA, SDF4, CATSPERB, PIK3CB, INPP5A, GOLGA8N, CD5, CXXC5, NCR1, PRRX1, FCGR3A, RMDN2, VCL, FUT8, HLA-C, PPM1L, SLC16A3, PPP2R5C, ARK2C, CDK6, LHFPL3, RASA3, RUNX3, PRKG1, ADCY9, MMAA, PRDM1, PIK3R1, IL7R, BICDL1, ABHD2, CA13, MBOAT1, DOCK9, TG, JAK1, SSH2, DNAJC27, PDE4D, COLQ, DGKK, CD247, USP9Y, ADAMTS10, ZEB1, BPGM, STXBP5L, PRKD1, STK39, EZR, EPB41L4A, SIK3, CD2, CYRIA, MYOM1, ATP8B4, ARL17B, SLC1A5, TXK, DLG5, GSAP, AKR1C3, TFEB, CD38, PCED1B, STAT1, ST8SIA1, CCNJL, KLRD1, PXN, DENND3, CCL3, TMEM163, TNFRSF10A, LCP2, PAG1, ABLIM1, AREG, TMEM181, PELI2, CYSLTR1, CRYGS, ZBTB20, CCDC57, ST3GAL4, VPS37B, EFHD2, CST7, SLC30A4, NR3C2, VAV3, SUGP2, LYN, FUCA1, CAMK4, RHOQ, FCRL3, SORL1, TENM1, KLRC2, SLAMF1, GFOD1, CD300A, PER2, ANK3, JAML, CLNK, MYCBP2, ENC1, PDE7A, PITPNC1, MT-CO3, IQGAP2, NCOA1, DPEP2, S1PR5, HAVCR2, OSBPL5, CTBP2, AK5, CCND3, BRD1, PTGDR, PLXND1, TBXAS1, METRNL, SMAP2, TMCC3, RASA2, MT-CO1, CSNK1D, FNDC3B, IGF1R, LDB2, B3GAT1, EPS15L1, KIFC3, ARSG, FYN, CD6, ITGAV, ATXN7L1, ZEB2, TCAF2, SLCO4C1, PCNX2, MYO15B, TMEM184B, DTHD1, DOCK5, FHIT, CHSY3, MT-ND5, PITPNM2, CLEC2D, CD55, BCL11B
Column: 41467_2025_63912_MOESM4_ESM.xlsx-Supplementary_Data_14-gene_short_name

Genes (605): JARID2, CPA6, FGD5, GALNTL6, SH3KBP1, PLXNA2, ARHGAP26, PCLO, ADGRL3, ZNF331, SLC4A7, MKI67, DNAH11, DIAPH3, NEIL3, KIF11, ST8SIA4, RAB31, ZFP36L2, RIMS2, SIAH2, RTKN2, NCAPH, SOCS6, DLGAP2, RBM47, EBF1, CDKN3, ARHGAP24, CYP27A1, MTHFD1L, COL23A1, ZBTB16, RCAN1, ANXA1, LMNB1, ZNF367, PDGFC, EPB41L2, STARD13, TRPS1, FANCA, HTRA1, EXT1, MOB1B, CLMN, DOCK4, MAPK4, MT-CO1, GFOD1, TENM4, SHC3, ARMC2, CAMK2D, C12orf42, DEPDC1B, CR1, MARCHF1, MT-ND2, LILRB2, ABCG1, CX3CR1, SLCO2B1, MSR1, P2RY13, ELL, MRC1, PPARG, CENPE, DNER, PLEKHG5, TSHZ3, CIT, PLD5, SERPINE1, ARHGAP15, SRGN, WHRN, CCNA2, PARVB, NMRK1, LILRB5, TFEC, SLC11A1, RAPGEF5, PLXDC2, ZNF571, ATP1B3, ZEB1, CTH, GLDN, KIF14, CDH12, FRMD4A, APP, SYAP1, SKA3, STIL, CDK1, MPPED2, MYO1D, FAM111B, CDC25C, CDCA5, LYVE1, TMEM266, ACSL1, P2RY12, KIF26B, RNASE1, NUAK1, SLC2A3, PCNX2, GRB10, ARHGAP22, FOXM1, PTP4A1, RGL1, PALD1, EZH2, GREB1L, PTPRD, INPP4B, POLQ, IQSEC1, PSD3, B4GALT5, AGFG1, ATP2A2, CDH2, ATP6V0A1, SGO2, CD200R1, HELLS, VIM, TBC1D16, E2F7, RASA3, SEMA6A, TICRR, FAM135A, PAPSS2, MAMLD1, MND1, ALOX15B, THBD, ANKRD44, CCNF, ANKH, MYO1E, SPOCK1, GRAMD1B, IGF1R, STOX2, ARHGAP10, ADAM17, CENPF, CLEC4E, PLXNC1, SYTL3, FCGBP, EEIG2, CD44, CREM, NUF2, FPR3, SH2B3, HMCN1, KCNMA1, SPTLC3, EXO1, SYT1, ITSN1, CCDC40, ARID5B, IGSF21, SPP1, RRM2, LMTK1, USP36, GRAMD2B, KIF23, FKBP5, DACH1, RALYL, LGALS3, IL2RA, THEMIS2, ADAMTS2, TPX2, PDGFB, KLHL29, DTL, MEF2C, MAGI2, SH3TC1, DHRS9, NUSAP1, SPIRE1, PRKD1, COL14A1, AURKB, RASGEF1B, TCF4, GALNT17, IL1RAPL1, CDK14, MCTP1, PSTPIP2, IFI44L, LPCAT1, KNL1, CCL3, PLTP, WDFY3, TGFBI, MBNL1, CDCA2, TTN, CACNA1D, ZNF487, UNC5C, NCAPG2, SERPINB9, MARCHF3, FAM20A, KCNAB1, GTSE1, MT-ND3, PDK4, FN1, ABLIM1, RANBP2, JDP2, ME3, ANKS1B, AURKA, DGKD, AKAP13, EPAS1, PHF20, MICAL2, FLNB, ADGRL2, FANCI, SAMSN1, GPNMB, NAV2, RPS4Y1, DNM2, MT-CO2, ASF1B, SLC22A15, BACH2, STAB1, TCF7L1, MT-ATP6, MBOAT1, SGCD, IFI16, ADGRE5, CD38, RAD54L, EPB41L3, MGAT4A, ANLN, CHSY3, EPHB2, FBXL7, SLC2A5, ADCY3, KIF18B, NALF1, ZBTB7C, LDLRAD4, KIF4A, PPA1, LY6E, PDE7B, ANKRD28, CEMIP2, SLC11A2, CD28, ITPR2, MELK, KCNIP1, FYB1, BIN1, ARL4C, CD93, IQGAP3, KLF12, HIF1A, PLAUR, VAV2, HS6ST3, FLVCR2, CXCL12, APBB1IP, CLEC5A, STXBP5, MERTK, BUB1B, NAV3, KCNQ3, CACNA1A, TFPI, HMMR, NPL, C3, CCND3, RASAL2, TMEM51, CENPI, SLIT2, VAV3, CD163, PHF10, CDCA8, TDRD10, RARRES2, ATOH8, REPS2, CSGALNACT1, KHDRBS2, LGMN, PDE2A, NDC80, CENPU, HGF, VEGFA, ITGAD, CYFIP1, C9orf72, SLC7A5, TAB2, FBN2, ATAD2, RNF149, THSD4, CACNB2, ATG7, TPRG1, KIF2C, GABRB2, HS3ST2, KCNMB1, RGS1, ZNF141, FGF13, LPAR6, HIVEP2, SMC4, MITF, PLSCR1, GOLGA4, CLIP4, PPP2R2B, KDM5D, TLE3, IQCJ-SCHIP1, DENND3, MACROH2A1, SCARB1, ABTB2, NFE2L2, ASPM, FHOD3, SLC9A9, SH3PXD2B, CREG1, MB21D2, LPCAT2, LTC4S, HK2, ABLIM3, CD36, APOE, ADAM28, LSP1, TIMP3, SH3BP5, FOXK2, FAM20C, ZFP36L1, CD83, SULT2A1, SPECC1, MAP4K4, CNTN6, SNTB1, PRLR, CPE, MRC2, USP9Y, IQGAP1, SLC26A11, PTPN14, A2M, PGBD5, SCN9A, ITPR1, ECE1, CDC45, PDE4B, CLVS2, ARHGAP18, PADI2, FMN1, CTNNA2, SORCS1, MT-ND4L, DDX3Y, ITGA9, ZRANB1, PDZRN3, SHCBP1, JAZF1, SH3PXD2A, ACSM3, VCAN, THBS1, ESPL1, SPC25, NKAIN1, AGPAT4, TOP2A, TLN2, ELOVL5, RBBP8, SETBP1, BUB1, NAIP, HLA-DRA, EPB41L1, CALCR, NRXN3, ZNF385B, INF2, DGKA, SLFN13, SLC16A10, RUNX2, MEF2A, HPCAL1, SLC8A1, CADM1, SDC3, MGLL, UST, FGL2, RGMA, CLSPN, TFRC, MAML2, CHD1, TNS3, ANK3, KIFC1, MFHAS1, RBMS1, CPM, HLA-DQA1, SAP30, ABCA1, DOCK10, CD9, NAMPT, EZR, GHR, WEE1, CPVL, DENND4C, ALAS1, SORL1, ASAP1, AFF3, TBC1D2, MOB3B, FMNL3, C21orf58, ENPP2, ATP6V0D2, RHOBTB3, ESYT2, VPS37B, TNFAIP2, KLF6, WDR36, SULF2, PGAP1, RHOU, TTK, WDR62, LMNA, ANO4, PCDH15, ANXA2, DLGAP5, GLIPR2, MALT1, BLNK, ST6GAL1, FAM149A, SIPA1L1, CASP9, RBPJ, BUB1B-PAK6, NFAM1, APOLD1, PEAK1, CEP55, HLA-DPA1, TBC1D32, STAT4, GREB1, PGM5, SASH1, WNT5A, ARL5A, BRIP1, WLS, PRAM1, SHMT1, KCNE1, SLA, AZIN2, PARPBP, STARD4, PBX1, WBP1L, ESCO2, CRISPLD2, HJURP, MYO5A, OLR1, H2AC6, VSIR, QKI, TCERG1L, CENPM, CENPK, PRKG1, CYYR1, TMSB4X, NCAM2, ZEB2, SNX29, PDE8A, CD74, CYTH1, E2F8, PPARD, RBFOX1, NCAPG, TYMP, CYP19A1, UTY, NCKAP5, GLUL, DAAM2, THSD7B, SEPTIN9, ADGRB3, ITGAX, UBASH3B, RRM1, CKAP2L, ARHGAP11A, NXPH1, LUZP2, HCLS1, KIF15, MYO10, GFRA2, TNS1, DIP2C, MCM10, GML, IRS2, TSHZ2, LHFPL6, KLHL6, ZFY, MAN1A1, SELENOP, P2RY14, BIRC5, F13A1, CYRIA, GRAMD4, BARD1, SEC14L1, SDC2, MTSS1, AFAP1L1, SAMD4A, SETD7, GRIP1, CYP11A1, TLE1, ROR1, GADD45A, MCC, PPM1E
Column: 41467_2025_63912_MOESM4_ESM.xlsx-Supplementary_Data_15-gene

Genes (255): NGEF, EEF1D, RPS29, RPLP1, TKFC, CYP27A1, S100A11, HSD3B2, CD52, CYP11B1, NUDT4, RPL26, RPS17, HLA-B, ST3GAL5, SPARC, CTSH, SNRPG, PLBD1, TXN, BLVRB, DLK1, DHCR24, RPL24, TXNRD1, NPTX2, RPS9, AHR, RPL32, RPS19, COMMD6, CCN1, LAMC3, S100A4, HBA2, IGFBP7, RPL18A, CD53, TMEM158, EEF1B2, ARHGDIB, PAPSS2, ITGAX, CYFIP1, CD55, CD22, APP, GNG11, CPM, PLD3, CFD, TFPI2, MS4A4A, ATP1A1, CYP11A1, BTG1, TM7SF2, RPL4, TREM2, CCN2, A2M, ATP5MC2, RPL13, ACP5, HS3ST2, RPL41, AEBP1, C11orf96, RPLP0, MTCH1, MS4A7, CMBL, CDH12, TYROBP, SPRR2B, RPL6, RPS26, RACK1, TPT1, LITAF, RPL36AL, CTSD, GM2A, TAGLN, AGRP, RPS2, AADAC, IGFBP4, CD14, RPL28, C11orf86, EMP3, ACKR3, LAPTM5, SYNGR2, CSTB, CTSA, SLC1A3, PGRMC1, ITGB2, PLA2G7, CCL3, ELOVL5, CIT, S1PR3, FAM20C, GLUL, FABP5, GRN, GPX3, PEG3, EFEMP1, SRGN, HLA-DPA1, RPS15A, SPI1, SOD1, RHOB, NPL, KCNK3, MT-ATP6, SERPINA5, GALNT10, CTSC, RPS16, ASPH, CTSB, RPL29, MGST1, LRP1, PCSK6, LY6E, HSP90AB1, CTSZ, MYL9, RPS15, LIPA, CHGB, SAT1, HMGN5, CTSS, RARRES2, BGN, LGALS3, RPL23A, IFITM2, APOE, CD74, RPL13A, CHI3L1, MSR1, SCD, COTL1, FCER1G, RPS24, VIM, CCL2, SH3BGRL3, C1QC, HLA-DMA, GRAMD1B, C1QA, ADA2, RPS5, TFRC, SULF2, CCDC12, TMSB4X, BIN1, VSIG4, FTH1, RPS28, RPL31, CYBA, CAPG, LGMN, LPL, FBLN1, BSG, SPINK6, MS4A6A, MARCKS, ABCC3, HCST, HLA-DPB1, RPS27A, RPL18, VSTM4, HLA-DRB1, SLC26A2, PCOLCE, SPP1, RPS7, LILRB5, CXCL16, SARAF, SHH, GADD45B, JUNB, SNCG, NDRG4, APOC1, SLC51A, C7, TFPI, B2M, FTL, RPS11, CHID1, HLA-C, CYB5R3, IGSF6, HLA-DQB1, S100A13, C1QB, EPHX1, TIMP3, RGS1, QPRT, SLC40A1, REEP6, RPS27L, FKBP5, RPL37A, LYZ, CYB5R1, EEF2, IFITM3, HNRNPA1, PPT1, PDE2A, BBLN, IFNGR1, C3, TXNIP, HBB, PCP4, TYMP, CCL18, RPL19, CD163, GPNMB, LCP1, ADGRV1, ACTA2, HLA-DRA, BST2, CREG1, SNX10, RPL36, CD36, ASAH1, CD68, FABP4, CPVL
Column: 41467_2025_63912_MOESM4_ESM.xlsx-Supplementary_Data_18-gene

Genes (50): IGF1, CRYGC, ERBB2, PSAP, CD99, LIFR, MSTN, CHDH, F11R, ADGRE5, NPR2, PTPRM, CD86, IL6, THBS1, EPO, APP, NCAM1, FASLG, TNFSF14, NAMPT, IL1A, VTN, CD80, TNFSF13B, TNFSF10, OCLN, OSM, VEGFA, IL4, PROS1, LTA, ALCAM, GP1BA, HGF, BTLA, CD6, FN1, THY1, RELN, SEMA3F, L1CAM, CD40, GDNF, ITGB2, CD46, CD226, KIT, EDA, MPZ
Column: 41467_2025_63912_MOESM4_ESM.xlsx-Supplementary_Data_19-pathway

Genes (155): HLA-DRB1, MPZL1, INHBB, SEMA3G, CNTF, OCLN, EDA, THY1, ITGB2, HLA-DMB, BTLA, CNTN2, FGF7, CCL3, HLA-B, IL4, LAMC3, SEMA3D, SEMA6B, FGF10, EPO, JAM2, NPPC, BMP2, PRSS3, FN1, LIF, HLA-E, LAMA4, VEGFC, HLA-DPA1, HLA-DRA, TNXB, COL4A4, NECTIN3, LAMB2, CD6, CNTN1, INHBA, GP1BA, CSF1, COL1A1, EFNB2, FGF8, GAS6, EFNA1, ICAM1, CD46, THBS1, COL6A2, KLK3, FGF1, WNT2B, PSAP, HLA-DQA1, HLA-C, TGFB3, NCAM1, COL6A3, TNFSF13B, PDGFD, KITLG, F2, THBS2, WNT3A, CXCL12, SEMA6A, LAMB1, HSPG2, IGF1, SEMA3B, PROS1, IL34, CDH1, BMP6, DLL4, CDH2, SEMA3F, CD226, COL4A2, APP, CCL4, VTN, NTF3, EFNA2, ANGPTL1, ADGRE5, TGFB1, LRRC4C, HGF, NGF, VEGFA, OSM, COL6A1, FASLG, SEMA7A, LAMA2, CADM1, SEMA3A, BDNF, NAMPT, IFNG, CX3CL1, COL1A2, TNFSF10, LTA, CCL5, DLK1, TGFB2, C4A, IL6, LAMA3, CD86, RELN, C3, SEMA4D, ANGPTL4, COL4A5, GDNF, COL4A3, LAMC1, IL13, NCAM2, ALCAM, LAMA5, GDF5, EFNA5, HLA-A, NECTIN2, MSTN, C5, CD99, HLA-DPB1, HLA-DQB1, PGF, PTPRM, PDGFB, PDGFC, FGF9, CD40LG, JAG1, FGF2, COL4A1, EFNB3, L1CAM, FGF5, CD80, FGF6, BMP4, PDGFA, TNFSF14, IL1B, JAM3, IL1A, VEGFB
Column: 41467_2025_63912_MOESM4_ESM.xlsx-Supplementary_Data_19-ligand

Genes (108): SDC4, MPZL1, NTRK3, OCLN, SV2C, F2R, DAG1, CD99, PARD3, TNFRSF13C, NCAM2, CD4, EPHA4, CDH2, CD8A, TNFRSF1A, IL13RA2, CR2, MET, CD40, IL4R, EPHB4, PLXNC1, C5AR1, IL1R2, MERTK, EPOR, SV2B, JAG1, LTBR, CD6, AXL, JAM2, IL13RA1, ICAM1, NECTIN2, EPHA3, KLRC1, NOTCH2, EPHA7, FGFR3, KIR2DL3, CSF1R, TNFRSF10A, CADM1, SDC3, NPR2, NTRK1, PLXNA4, INSR, CCR3, NOTCH3, CD99L2, FGFR2, TNFRSF1B, CNTN2, FLT4, PLXNA2, ALCAM, CDH11, CD55, CDH5, CTLA4, NCAM1, FAS, PTPRM, NTRK2, VCAM1, CD28, IGF1R, TNFRSF13B, ACKR3, PDGFRA, FLT1, FGFR1, KDR, KIT, TNFRSF17, JAM3, CD36, CDH1, CD226, L1CAM, CCR1, NTNG1, TNFRSF14, EPHB1, EPHA5, PLXNB1, ITGAL, CD74, EPHA1, PLXNB2, NOTCH1, EDA2R, CXCR4, NRCAM, CX3CR1, EPHA2, FGFR4, CD47, PDGFRB, CCR5, PILRA, NOTCH4, CD44, GPR37, EPHB2
Column: 41467_2025_63912_MOESM4_ESM.xlsx-Supplementary_Data_19-receptor

Paper: PMC12501071 (part 2 of 2)
